Gene lists read by software from the paper's tables and supplementary files (Rummagene). Names were converted to human gene symbols, whatever the organism studied; row order is not kept.

Genes (20): ATM, ATR, CASK, CDC20, CDC45, CDC6, CDH1, CDT1, CHEK1, CHEK2, DBF4, DTL, FBXO5, GMNN, IL17RB, KITLG, KMT5A, PCNA, SKP2, TCEAL1
Column: v1.xml-Table-Glossary_of_Primary_Terms_Vertebrate_proteins_and_complexes_in_this_mini-review

Paper: PMC6817399
